Paper: PMC4225181
Gene lists read by software from the paper's tables and supplementary files (Rummagene). Names were converted to human gene symbols, whatever the organism studied; row order is not kept.

Column: v1.xml-Table_2-Unnamed_0
Genes (8): CD83, IGH, PIM1, BCL2, PAX5, BCL6, SYK, RHOH
